Gene lists read by software from the paper's tables and supplementary files (Rummagene). Names were converted to human gene symbols, whatever the organism studied; row order is not kept.

Genes (23): ADORA3, ARL4A, ARL4C, BTBD19, CD96, DOCK4, EPPK1, ERAP2, GZMK, HGF, IL1R2, KBTBD7, KLF9, KLRF1, KLRK1, MME, MRC1, NEBL, RNASE1, RPS6KA5, SH3PXD2B, ZAP70, ZNF354A
Column: main.nxml--Gene_Symbol
Caption: selected, mostly relevant to immune functions and signaling cascades for cellular proliferation and differentiation (**Tables 3**)  Fold Change and P values of the 15-Probe Set Panel from LASSO and 26-Probe Set Panel from Elastic Net, in Order of Magnitude of upregulated to DownregulatedHGFIP O 11BTBD19IL1R2DOCK4ADORA3KBTBD7NEBLARL4AKLF9MRC1RNASE1EPPK1ZNF354ASH3PXD2BZAP70ARL4CERAP2CD96MMENEAT1RPS6KA5KLRK1KLRF1GZMK

Genes (24): ADORA3, ARL4A, ARL4C, BTBD19, CD96, DOCK4, EPPK1, ERAP2, GZMK, HGF, IL1R2, IPO11, KBTBD7, KLF9, KLRF1, KLRK1, MME, MRC1, NEBL, RNASE1, RPS6KA5, SH3PXD2B, ZAP70, ZNF354A
Column: mmc3.xlsx-Sheet1-Unnamed_2
Caption: to immune functions and signaling cascades for cellular proliferation and differentiation (Tables 3 and **S4**)  Table S4. GO Biological Processes Terms of the Probe Sets Included in the 15 Probe Set and 26 Probe Set Biomarker Panels, Related to Figure 3

Paper: PMC7539926
